Gene lists read by software from the paper's tables and supplementary files (Rummagene). Names were converted to human gene symbols, whatever the organism studied; row order is not kept.

Genes (1350): CPSF7, OGA, SPEN, PRKRA, NISCH, SNX1, ZMYM4, EIF3L, CWC15, LATS1, DHX9, BCR, CSNK2B, SYNRG, PHF12, KIF22, ARF4, RBBP7, RAD50, TPPP3, TEX2, SND1, RING1, ORC4, TET2, AP2A1, TAF3, DDX31, DPCD, RPA1, PPP6R2, BRAP, WDR45, IPO7, ACACB, HLTF, RAB18, POP1, IRS4, SALL1, NIPBL, SGO2, ELAVL1, CSE1L, NAA10, AURKB, SNRPA, MAVS, LIN9, WNK3, PARN, HGS, NSDHL, CCNK, PKN2, MYL6, IDH3B, TAF1, NBN, LEMD3, KAT5, STAT3, WDR26, NUP42, SCYL2, FUBP3, NOS1AP, LDHB, TANC1, SPAG9, MRTFB, NOP58, CDC42EP2, HAUS7, DHX37, RCE1, JCAD, PTGR3, CFDP1, NPM3, ARF6, BMP2K, PRPF31, RBM22, KIF15, CCDC9, MYL6B, XAB2, BUB1B, MYH9, AAAS, TLN1, DDX17, PEX14, EEF1B2, PIAS3, DHX36, IFT74, RUFY1, RRP7A, TIMM23, RRP1B, PPIH, MYO1D, SF3A3, STRBP, REV3L, NR2C1, P4HA1, RPN2, PCNA, MSH3, CPVL, NACC1, TOP1, PPIP5K2, PLRG1, AIMP1, HAUS3, CCAR2, CSDE1, CDC37, U2AF2, APBB1, DHX40, RSBN1, RAB1A, IGF2R, MTAP, COQ8A, RRS1, NSRP1, DDX20, ALMS1, CEP85, BACC1, TSN, MRTFA, EDF1, PPP1R3A, ASH2L, ARPC2, BMS1, SMAP1, SSBP1, DVL1, PAK4, KAT7, AP3B1, CIP2A, BRD8, TRIP12, IPO9, TIPRL, SMG6, RBM14, EEF1G, SNX30, WAPL, LIMD1, SF3A2, NSUN2, MCM4, RBBP6, TNPO1, SPC24, REPS1, CDCA2, SMC2, RBMS1, ALG5, PDCD5, HNRNPU, TDRD7, STAU1, ZNF24, DIDO1, SRRM1, AIMP2, XPO6, SFPQ, TAB1, XRN1, FMR1, ECD, CBX8, DDX27, DDX52, THOC1, DLD, FNBP1, SAFB2, DCP1B, RBM27, LSM12, RBM25, ORC5, FYTTD1, ACTN4, ESYT1, GNL3, PHF8, MTDH, HUWE1, TBL1X, MOV10, TUT4, ARL2, INPPL1, ECPAS, MCM5, ERCC1, TSHZ3, ZYX, PPIL1, TDRD3, GPRASP2, CKAP4, MYO6, NPM1, NUDC, BUB3, WRN, U2SURP, GCFC2, CELF2, AIFM1, ARAF, MCM7, WDR75, GIT1, MCM3AP, LENG8, URB2, ALDH18A1, DNM1L, PLOD2, AP2A2, ZBTB9, KIF7, VPS16, FLII, TRIM28, NSD1, EEF2, TNPO2, DDX10, CDK9, RAPH1, BRCC3, EIF3I, DHX15, HSPA9, BBX, H2AZ2, SNRPD2, KHSRP, QTRT2, CWF19L1, BLM, IRAK1, RRP12, ZGRF1, DDX3X, ILK, AKAP9, TACC1, PIGT, SUGP2, MARK2, PPIL2, SCRIB, NASP, GMEB2, NOC4L, GPN1, SENP3, TCF20, HACL2, CEP78, PPP6R1, RFC5, TRRAP, EIF3C, AKTIP, XPO1, PSME3, ATRX, SPART, RHOG, KIN, TPM4, CDC20, VRK2, SAMD1, SAFB, PER1, CCNL2, ZFR, TXLNG, PJA2, HAUS1, TASOR, IKBKG, TSNAX, LUZP1, SMC6, PAN3, HNRNPR, BRD9, EIF3E, CALM1, PARVB, POGZ, PGAM1, GCN1, PUM1, ORC2, CYLD, MEN1, TRA2A, STT3A, ACSL3, COPS8, SKA2, WIPI2, TKT, BAP1, MORC2, RBP2, SREK1, KIFAP3, EXOC4, PRDX4, ICE1, PPM1A, NOL8, PLIN3, ARF1, WBP11, FXR1, OTUD4, SMG9, PWP2, CELF1, PYGL, SAE1, PLK1, ITGAM, PAK2, UTP3, PI4KA, TOM1, IFT81, VDAC1, PCBP2, CDK1, FAF2, MCM2, RTN4, WDR77, FLNB, N4BP2, HACD3, HERC1, ABI1, MLLT3, TOMM40, MOB4, DHX16, AGO1, RBM6, PSMD3, HCFC1, MED4, EIF3M, SORBS3, EIF3H, HAUS4, SET, ATG2A, ILKAP, PLEC, PIGU, ACACA, FUBP1, HADHB, CTCF, H1-10, NUP85, MEX3A, GBF1, DHFR, HAUS6, LIMA1, DSG2, NOL6, CALM2, ICE2, PTBP1, TMF1, MED14, WDR6, BUD13, NPAT, PHB1, PDCD11, PCM1, NSMCE3, IFT27, SUZ12, COPB2, RC3H2, LRBA, RBM34, PYM1, RBM15, COPG2, AHSA1, PYCR2, CDK12, PAF1, AAR2, MCM3, HSPB1, NFKBIE, CCNL1, CMTR1, C1QBP, PEAK1, HDAC2, CNOT7, KRT82, NUBP2, TPM1, G3BP2, PINX1, CDC42BPA, EMD, SF3B2, KIF1A, USP9X, PPP4C, RINT1, SF3B3, PABPC4, MLH1, KIF4A, MRGBP, ILF3, HYOU1, PEX3, TXLNA, TECR, HNRNPF, HDAC1, GSK3A, NF1, CHUK, IST1, DDX54, SMC3, NAMPT, APC, STAU2, TBL3, AUP1, TJP2, COPS4, UBXN1, COPG1, PARP12, BAG2, PYGB, NUDT5, PHRF1, EBNA1BP2, RCOR3, AP3M1, CENPE, RIC8A, FAS, MCM6, PRPF3, CIZ1, BRCA1, NR2C2, PBRM1, TAF4B, RBBP5, FLNA, THOC6, CBLL1, WDHD1, FEN1, QSER1, RMP64, VBP1, YLPM1, CDK5, CLK2, SRSF2, KRI1, MAML1, EHBP1, MAP1A, RHEB, FXR2, EIF3D, STIM1, WDR3, BCOR, SFXN1, CAPZB, BAG1, PELO, MPRIP, CTBP2, P4HA2, ADD1, CCAR1, PCBP1, STK4, POLR2B, TRPM7, SKIC2, KIF1C, TRIR, SIX5, TAF8, KDM2A, DCP1A, PURA, EPS15, BAZ1A, PQBP1, CHAF1A, TELO2, RABL3, SNX18, NOLC1, ARL1, TRMT1L, PRMT1, NUP88, RPRD2, PLOD1, ENAH, KLC2, KMT2D, NCLN, AATF, RAD54L2, PEBP1, MBOAT7, TPR, ELP4, TADA3, BCCIP, KIF5B, CNOT2, UBA1, VDAC2, THOC3, PTPN2, DDX51, MYO1E, RAB13, POLR1E, SNRPD1, MAP1B, RREB1, OFD1, RBM28, CDC45, CBX3, SETX, PHF3, TUT7, MLXIP, THOC7, TAF5L, DIS3, ASCC3, ZMYM2, MSH2, CEPT1, CDK13, IPO4, SURF4, EDC3, CSPP1, NCOA7, FHL1, IFT25, RAB1B, RAB5C, TP53BP2, ANAPC5, DBNL, EIF3K, SNX9, SNW1, PPP1R2, WWP1, EGLN1, COBL, LMNB1, TADA1, GPKOW, EEF1A1, XPR1, RTRAF, HIRA, KIFBP, ABCD3, NUMA1, WASF1, MAP4, POLR1G, DHX38, CNOT1, EIF3A, CDC27, DDX50, WDR41, IBTK, MATR3, TTK, IFT22, CNOT8, GPBP1, LPP, REXO4, NDE1, NOP2, EMSY, NR3C1, HELZ, CMC2, PPP1CB, SYK, KTN1, ATG2B, FBXO7, WDR18, TIMM50, UBR5, TTC28, EZH2, RNF10, ELP6, HSPA5, THOC5, KMT2A, PRCC, FNBP4, PABPC1, UQCRC2, TTF2, ELP1, HAX1, SKP2, MLLT6, KDM4B, BEND3, UPF2, RRAGD, KDM3B, NEDD1, DDX21, DNM2, EIF2D, MACF1, COPE, UBE2I, TBK1, STAG2, SRSF7, PCCA, U2AF1, TRA2B, H2AZ1, TAF5, CBS, AP3D1, DCTN1, SRP54, IPO8, LSG1, CD2AP, TPM3, CKAP2, ILF2, KAT6A, ITSN1, PSMD2, BRD4, DDHD1, HIP1R, RIOK1, EP400, PPP1CA, HDAC3, DVL3, NAA40, WDR62, EIF3F, GLYR1, FOXK1, SMARCB1, PUS7, RBM10, SGF29, DVL2, XRCC6, PSMD1, GRIN1, NKRF, SYNC, MBD2, TTF1, SLX4, TSPO, ACTN1, NOL10, SF3A1, MBD3, VAPA, TBPL1, RBM17, KDM2B, SPICE1, SLK, AKAP1, BCAS2, POP4, ZDBF2, TSC1, RBM5, WDR91, CSN3, TAF12, SUGP1, NKAP, STRN, NEFL, SRPK1, PEX1, MYO1B, WASL, ECH1, CUL3, HNRNPL, WDR33, RPA2, EHMT2, AGFG1, CKAP5, ABCF1, ABCB7, KCNQ5, CPSF6, CDR2L, COPA, TET1, SEC13, RBL1, CPSF4, TAF9B, RPTOR, PRKDC, SMG8, DDX42, OAT, RAB2A, AMOT, CHD7, HNRNPK, RBM12, RBM8A, MPC1, NCOA2, NEK9, ESF1, WDR44, NMD3, POLR1C, PRPF19, NELFA, HCFC2, EMC3, UBXN4, NDC1, DDX24, LARP1, ACLY, TTC4, PHF2, UBE2M, TOMM22, XPO5, SUMO1, HOOK1, PHB2, ABI2, SPAG5, MAPKAP1, MRTO4, PNO1, CCDC8, NXF1, DHX57, TAF10, NMT1, GID8, PPP6R3, BRIP1, CUL1, SKA1, NUDT21, RCL1, BOP1, EEFSEC, CHEK1, TRIP4, RO60, CBX2, EWSR1, ZW10, AP1B1, SCML2, RADX, DHX33, HAUS2, BICD2, IFT52, NAT10, RP9, GINS3, MDC1, OGT, ZC3HC1, MTA2, EIF3B, RRBP1, TOE1, HOOK3, TBCB, OSBP, TPD52L2, PARVA, UTP4, PRPS1, SSRP1, IPO5, MSL1, MEF2D, RPAP2, NUFIP2, NOC3L, TFCP2, KDM1B, ATXN3, NAV1, ALG12, TRPS1, KMT2C, ASXL2, COPB1, MEPCE, CTR9, API5, BRD2, MKLN1, CLMN, RGPD3, HNRNPM, NCBP1, RASAL2, TNPO3, EED, PSMD8, RFC2, ASNS, ZFP91, NUB1, PPP1R12A, AHCTF1, INTU, PDS5B, AGO2, INTS7, DHX8, PRDX6, RTCB, KIF23, CNOT9, AFF4, DRG1, GSK3B, PRDM2, POLDIP3, ZMYM3, CSN2, PCF11, BPTF, KNOP1, RFC1, CEP44, LMO7, ZC3H4, COIL, ACTG1, WDR11, CDC42EP1, SENP1, DHX29, NONO, POP7, PIAS1, SLU7, XRCC5, RBMX2, COPS7A, NSD2, SF3B6, DDX6, TUFM, EIF3G, MCCC1, SON, TRIO, CEBPZ, TFB1M, WDCP, SRRT, RPL14, RGPD8, SHB, KPNB1, TWF2, GTSE1, EDC4, PRDX1, CUL4B, TPX2, NOP56, MTREX, BICRA, SMG1, CHD4, SURF6, PCGF1, TMOD3, STRN4, DDX41, SART3, SETD2, PTBP3, UBAP2, DIP2B, RNPS1, ARPC3, TRAP1, DERL1, SPAG7, SAP18, DDX23, PEX5, PALD1, KIF14, RC3H1, SKIC3, MDN1, KDM1A, DDOST, CDKN2A, NOP14, MYH10, RRP8, DNMT1, TENT4B, MTA1, PALLD, IWS1, STMN1, EMG1, E2F6, EPC2, DRG2, CAP1, SRSF6, TBCE, UQCRC1, HNRNPD, RBM4, CPSF2, CDR2, GRSF1, CLINT1, ERCC4, AGK, UBQLN2, NEMP1, GTF2I, PSMD4, RBM26, AP2M1, VPS72, KNL1, SF3B4, IFT46, LARP4, SIN3A, PCGF6, KIF11, TAF9, PPM1G, PUF60, OCRL, SVIL, DHX30, KIF1B, ZHX2, ADAR, NFRKB, CENPM, MRE11, ARL6IP5, DDX18, INO80, TAF2, GCDH, SLTM, PARD3, DR1, RIF1, DPM1, TTC27, TFDP1, CALD1, KMT2B, CHD6, ITSN2, AGO3, CNOT3, MYH14, TFG, TEX10, ESS2, NUP98, UFD1, PARD3B, SLC25A10, HERC2, HSD17B10, RAB21, RAD21, BRCA2, PPIG, WNK1, SRPRA, MYH1, CNBP, ORC3, DCTN2, AP2B1, CDC5L, LRWD1, CPSF1, RBM7, SRP14, PIAS2, EMC2, AP3S1, NUP54, RBM42, GLMN, KRT85, CDV3, PALM2AKAP2, VPS51, LRIF1, SKP1, GTF2B, RAF1, LIN54, SRRM2, WDR70, PRORP, ZMYM1, EFHD2, RBMX, SRSF1, ATP5MG, GTPBP4, RGS11, BRD7, GRWD1, STRN3, SBNO1, THOC2, PFDN2, DPY30, CDC23, RAN, RACK1, CCDC88A, SRP72, ABCE1, BTF3, TAF4, SKIC8, TAMM41, CHERP, FHOD1, GAK, DOCK7, NOM1, LBR, MED17, ATXN10, NEFM, PALS1, TPD52, SYAP1, CUX1, MTX3, RHOT2, LAS1L, SALL2, CWC27, CARF, NCOR2, SIK2, ATXN2, TSFM, NDC80, IPO11, MCCC2, ATG3, PAN2, DNMBP, SNRPD3, RFX5, CALM3, PPM1F, SMC4, UIMC1, SPTBN1, WIZ, MTF2, ELP5, CDK7, CRKL, RBBP4, CEP97, NVL, NSD3, RBM39, MT-CO2, UCHL5, UBTF, PCID2, BCAS3, ESYT2, LTN1, DDX55, RABL6, NSA2, HSDL2, AAK1, ALG13, MYO1C, ARCN1, INTS12, KIF2A, PHGDH, MASTL, CTSA, MTX2, ANK3, POLR3C, G3BP1, PFDN5, CDK2, PSPC1, ERCC5, RAB14, TOP3B, SRBD1, EHMT1, ATAD5, CLSPN, N4BP1, STX5, SMC1A, RPN1, HAUS8, NELFE, CDC73, BTAF1, NUP93, DDX1, SLC25A15, MED1, PATJ, ANLN, SNX2, CLP1, STAT1, SMG7, SRCAP, EMC1, DMAP1, SRPRB, IFT56, TMED2, NHP2, POLR2A, VAPB, HAUS5, PDIA6, PSIP1, SRSF9, SNX4, ABCF2, NUP50, CAND1, RPP30, HELLS, CASC3, ARPC4, CIC, CDYL, TP53, SENP6, ZHX3, SEC63, SLC30A7, MTPAP, CSTF3, DDX47, DDX5, SCFD1, KRT83, LYAR, BZW1, SLMAP, ESRRB, STT3B, SRP68, PDS5A, DHCR7, WDR5, RIPK2, BIRC6, LMF2, UPF1, DACH1, LRCH2, TMED9, RAB9A, TMX1, CTIF, ACOT9, PEX19, PUM3, CEP55, CENPV, ITPRID2, LTV1, RPAP3, ABCF3, PGAM5, NUP58, NOL9, NFX1, ARID2, NCOR1, GFPT1, VPS45, RAI14, TAF6, EEF1D, ING3, CHD8, TAF6L, ASCC2, CCT6A, RFC4, ELOA, KDM5A, MSH6, ARF5, STIP1, PRR12, PARP1, EXOC1, NOC2L, HAT1, KDM6A, ERBIN, TOX4, PPIL4, PATL1, ADNP, ERH, STRAP, BACH1, EFL1, ZFP1, VDAC3, MED15, PCCB, CLCC1, SF3B1, RPF2, HTR5A, PURB, UBAC2, XPOT, TMOD1, CENPC, NCOA6, MTA3, NUP62, XRN2, DKC1, CDIPT, FANCI, WDR82, CHD3, CNN3, SKA3, UBN2, HBS1L, CCNT1, TAB2, LDHA, TAF7, CHAF1B, BAZ1B, HNRNPC, PCNP, GAB1, DDX46, SF3B5, FUS
Column: JCB_201812170_TableS1.xlsx-Sheet1-Unnamed_0
Caption: Table S1 (Excel)

Paper: PMC6719453
